Paper: PMC8886846
Gene lists read by software from the paper's tables and supplementary files (Rummagene). Names were converted to human gene symbols, whatever the organism studied; row order is not kept.

Column: 12916_2022_Article_2267.nxml--Gene_nearest_gene
Caption: After performing the GWAS analyses, **1**  Lead SNPs (with genome-wide significant signals) associated with FG, HbA1C, QUICKI, and eGFRERBB4CST9CAMTA1NDUFA10TRIOWWC1TRAPPC9SH3GL2ABCC11ME1PAK1RORAMETTL16
Genes (13): TRAPPC9 CST9 ERBB4 WWC1 ME1 SH3GL2 METTL16 TRIO RORA NDUFA10 PAK1 CAMTA1 ABCC11
